Source: Rummagene, which extracts columns of genes from supplementary tables. Genes are given as human symbols even where the study used another organism, and not in the table's order.

Genes (2031): FAM20A, AKR1C3, BRD2, SSB, CADPS, RBM33, ZNF654, TXNIP, SLC2A3, RAC2, CCL7, ITM2C, PLAAT4, AKR1C1, RPA2, ZBTB47, RGS2, CSRNP2, ZCCHC24, ANKRD35, KBTBD4, EHD1, MOB1B, ITPKC, MUS81, UXS1, PIK3CA, ADGRG6, KCTD3, FOXO1, PRICKLE2, POLR3D, RCOR3, HIVEP1, CRIM1, TMEM184A, NOP10, ZMAT3, PDE7B, ARGLU1, SLC61A1, GPSM2, LYPD1, PTGS1, ANKH, EPHA2, CASP7, ELK3, BACE2, TMEM266, GPX3, RBM24, TP53BP2, FOXD1, CSRNP1, CPM, TIMP4, ZNF862, ARHGAP6, C5AR2, DGKE, WNK4, TFB1M, KHNYN, MIOS, ACKR1, COL15A1, FZD5, CITED4, TRNP1, TIA1, SNRNP70, RBMS1, HERC6, GSDMC, PLAC1, MEX3B, RASSF5, DPY19L4, MBOAT2, PRPF39, PLPP4, ZNF415, TMCC2, WNT3, CBX1, HES2, CNTNAP1, ZNF251, PCED1B, HFE, RBP4, IFI44L, MPPE1, NSMCE4A, CPED1, HCCS, SIAE, NEGR1, STAMBPL1, SNX2, SLC1A5, S1PR3, GYPC, PHF13, SLC7A5, PEAK3, CCBE1, TNFAIP2, TRAPPC2L, MDK, UACA, EHD2, ASAH1, RIN3, GPHRA, MAOA, TCEAL9, TMEM47, ESD, FAM219A, CPA4, WARS2, SIX1, SYBU, SPTAN1, SMIM10, FAXDC2, NEK7, BHLHE40, PABPC1L, CAPRIN2, GAP43, SCARA5, ZBTB18, CTSS, GLRX, APBB2, GLDC, NR2F1, FRMD4A, TRHDE, FZD4, MCC, JPT2, KDM4B, CHST7, CC2D2A, NFASC, MARCHF5, DOCK4, RCBTB2, CGB7, CTNNA1, CREBZF, CAV1, SCRG1, BAIAP2L2, LMNTD2, SLC25A34, SOX6, CUEDC2, KMT2B, CNST, FAXC, KCND3, SLC16A12, P4HA1, ZNF623, IGF2, CISD3, DIAPH2, SPATS2L, FAR1, RNF207, WFS1, LMO4, ARID5B, LPAR1, DNAJB6, CYTH2, GATA6, NECTIN1, MRPL22, CSNK1E, ALCAM, CNOT6, DPH1, PTK7, FCGRT, VPS13A, CNTRL, BEX3, CADM3, CMPK2, SEMA4C, ATXN2, TRIM32, SMAD9, TMEM87A, MFSD11, AFAP1L1, KCNH1, SLC35F5, C3AR1, RSRC1, IL1R1, HOMER1, MPP2, USP35, FSD1L, CDO1, STX1B, RASD2, ARMCX1, TEPSIN, NPIPA1, SRD5A3, BACH1, TUG1, SMYD3, HACL1, PLSCR4, PHC2, PTPRA, PIANP, ZNF783, TAX1BP1, FAM76B, LTB4R2, ULK1, GLI1, ANXA9, EPS8, CMTM8, DIRAS1, ABCA5, RAD51B, MCTS1, TBC1D16, PIM1, NETO2, HSPA13, PER1, ABITRAM, ZNF276, HTR1B, FUZ, AKT3, XBP1, C3orf52, SPEG, HSD11B1, ARG2, ANPEP, UTRN, HAS3, CANX, TM7SF3, STXBP4, TGM5, KIAA1217, SDHAF2, CCDC85C, HACD3, NFKBIZ, CRTAP, LYPD3, CDADC1, UBE2E3, MEAK7, ZNF280B, JARID2, ZNF692, TMEM147, SFR1, ETFBKMT, PRMT2IP, C6, ALPL, KRT34, SLC36A4, ACIN1, TCEAL4, L3MBTL1, GALK2, MFSD2B, GANAB, CFAP44, VWA5A, SERPINH1, TTC8, AGAP4, SLC29A4, RALGPS2, CCNT2, GPNMB, EMC1, MVP, SHFL, SH3BP2, GNRH1, PTPRG, BBC3, ARL4D, LPCAT2, ABI3BP, LAMA3, LOXL2, GPR146, POLR3GL, PLSCR1, NRBP2, STOM, AKR1C2, AMMECR1L, XPNPEP2, HEG1, ZMYM3, LGALS3, ECHDC2, TLE3, ADGRG1, LSP1, GIPC2, CDC42SE1, APP, PIK3C2B, MT2A, RUNX1T1, IFFO2, TTLL3, AFMID, UBE2L6, DDX18, TMEM164, IMPA2, PCDH18, RAPGEFL1, LY75, FAM168B, CAB39L, SLC17A5, TMEM131L, ADCY4, ITGA10, USP25, PSME1, BST1, ZNF703, UBAP1L, CPSF7, PKM, SNED1, LMBR1L, YPEL2, NCBP3, AMOTL1, KIF13B, TRMT9B, ALDH16A1, RASGRP1, INPPL1, WNT7B, ATP8B4, AKR1B10, CRIPTO, ITPRIPL2, WDR45B, ZSWIM6, AFAP1, REP15, CHI3L2, RBM7, ARC, SGIP1, CLCN4, C1orf216, FHOD3, REC8, APOL1, H2BC11, APBB1IP, GDF7, PODXL, ATG4C, DNMT3B, TACSTD2, HNRNPC, SPOCD1, HNRNPH1, CLMN, PKP4, RAB32, SCCPDH, SMPDL3A, PIP5K1A, SOX9, U2AF1L4, JADE2, ZFHX4, INKA2, IL18BP, KIAA1191, IFIT2, MATCAP1, LIPH, ANKRD30B, DPEP1, LPCAT3, ALAS1, STK36, PLEKHA4, RASAL2, PCSK6, CTNNB1, SRC, TNFRSF21, ADSS1, LCOR, LAMP2, ARID3B, MRPL57, NMB, INHBB, MAP2K1, GLDN, BTF3L4, EIF2S3, SWAP70, MDC1, PIGA, BMP6, FOXP1, TET3, CDC42EP4, RASD1, GARIN1A, NYNRIN, SELPLG, PACSIN2, NOL4L, SDCBP, EPOP, DCAF15, FAM229A, MTCL1, MAGED4B, PRKACB, SLC49A3, NT5DC3, EVI2B, UBE2QL1, ZFP14, ANKZF1, PITX2, SYNE1, NME5, EPSTI1, CARD6, SLC35G1, THOC5, HGF, ABTB3, SV2A, RNF213, C6orf132, NTRK3, MCTP1, TYMP, PLOD2, WBP1, SLA, LTBR, MED27, PTGFR, H2AC11, CYBRD1, RCC2, RIT1, CD63, PTGER2, NOMO1, TNFRSF19, SVEP1, ZFYVE27, HAT1, MST1, METTL5, TMEM140, CCDC190, MZF1, SERPING1, SLC46A3, OASL, MRPS21, DDX39B, PLA2R1, PIP5KL1, FBLN1, SIPA1L1, MVB12A, PLOD3, STAT5A, INSC, GSR, GRB10, EMP3, LIME1, STEAP1B, TMEM132A, LYRM7, PHLDB2, MGAT4C, SAA1, DHRSX, TNIP3, RUNX2, NMNAT1, DGCR8, MAP2K2, LRRC34, PGBD1, SYT11, CD9, CRLF2, TEAD4, DAPK2, GPR135, MYO1B, LASP1NB, EGFL8, KRT18, DALRD3, ABCA4, PLPP3, LRBA, KMT5A, CIMAP1B, BEX1, B4GAT1, ULBP2, TEX2, GIMAP2, ALDH3A2, PGF, DMAC1, ANXA8L1, C6orf120, ZFAND5, JAK2, ZNF609, TRIM46, GDI1, ATG9A, MEF2D, SAMD9, KCNT2, PNPLA2, CCDC68, WWOX, PEBP4, PPA1, TMEM107, CHRNA9, CDIPT, CABIN1, GAPDH, RPS6KA3, S100A6, LPIN2, NREP, MASP1, ATP13A3, CIBAR1, PADI1, PLEKHG2, DLC1, ATP2A1, ST3GAL6, PLXNA2, LAMB3, PCSK5, SH2D4A, AMT, PFKP, FRMD4B, CHEK2, ANGPT1, MANSC1, HERC1, RDH10, PLAU, AGAP6, CARD16, CCL2, PDXK, RTN4RL1, CAMTA2, PTRH2, ATXN1, ARFIP1, COA3, ANKRD37, VIT, RIGI, PECAM1, GNA14, CST3, ACAD11, CRACDL, GNPTG, CXCL8, PIBF1, C1GALT1, AHNAK2, PGAM1, CCL5, CIRBP, MIOX, SLC41A1, GNB3, FRY, SRSF11, CPEB1, METTL9, RIN2, C12orf57, OSBPL7, EML1, PDK1, CTNNAL1, KDM5B, LACTB2, IER3, MPV17, IRS2, PAM16, RTP4, SLC22A3, OLFML2A, LHB, TBXAS1, MBNL3, CDH10, S100PBP, LEPR, GABBR1, SLC2A1, SLC66A3, ADRA1B, SNX15, RAB13, RGCC, TBL1XR1, CENPV, NADSYN1, RMDN3, TRUB1, CTSK, ADAM19, TMEM178A, GIPC3, MYO16, DCP1A, IL13RA2, DARS1, SRD5A1, WIPF1, TNFSF12, ZNF438, CAPS, RPL36A, KRT19, FIBCD1, RIC1, C15orf62, ARHGEF2, ZMIZ1, GPD1L, BNIP3, GPR39, ANGPTL2, NDUFS3, ASPN, KY, DYRK2, CCND1, LAPTM4B, ETV1, NUDT5, BAALC, CREBL2, TMEM229B, VAMP5, INTU, SGPL1, EEF1A1, LENG8, RUSC2, SELENOP, PLPBP, FLNB, CBX6, SFT2D2, KEAP1, CSRP1, MAN2C1, SYNJ2, MNMIP1, CFH, PARP4, FAM149A, DDX17, BDKRB2, TNK1, ETV7, F2RL2, MATR3, HNRNPDL, SS18L1, DCLK1, IFI35, ZHX3, PGAP6, USE1, COL10A1, HSD17B11, GSDMB, IFIT3, SAP18, TUFT1, OSBPL10, SIAH2, QSOX2, ST8SIA1, FRMD6, ADAMTS6, FXYD5, DVL3, CAMK2N1, IDS, TAOK3, TFRC, ARHGEF28, IL16, SERAC1, ZNF175, C2CD2L, EPHB1, SEC31B, HYPK, TET2, IL10RB, FAM193B, DST, NR1H3, ZDHHC3, BMERB1, MICALL1, PRPS1, PHF2, CAPG, HMGN5, MIPEP, LUC7L, TMEM248, RPS6KA2, SLC22A23, RGMA, TLN1, ITGB8, DUSP23, SQOR, MYCBP2, IL17RC, PPP2R3A, PNISR, CDKL5, SRPX2, KIF16B, TMTC1, M1AP, ZBTB16, ZDHHC1, ALG8, BAMBI, FNDC3A, RAPGEF4, CCDC9B, CCDC102B, RNF122, DUSP4, THSD1, DUSP2, SMURF2, ATXN7, PHKG1, C8orf34, ZMPSTE24, KLHL36, NFIA, UFSP2, IL7, SHC2, SIRPA, SLC39A8, CYGB, TNPO1, CORIN, STOML1, KDM4C, NPR3, ZBED4, DXO, IFT27, CTSL, ABCA8, PRIM2, CMBL, CHI3L1, MARCHF6, HTATSF1, KHDC4, NPIPB5, RASGRP2, OGDH, MICAL3, SUSD6, SUN1, IFNAR2, DNAJC6, LONP1, TNFRSF1B, FGD4, TMEM88, ITGB2, TBC1D12, ADGRE5, NEK11, EPHB6, SLC39A1, MEGF9, SP100, ADH1C, TANC1, UAP1L1, PPFIA4, ERCC1, NGF, CLSTN3, UNC13B, TMEM198, IL17D, FAM219B, AOX1, PHKA1, ST3GAL1, CNOT8, MICAL2, H2AJ, TREX2, STUB1, IL34, RAET1G, ZC3H10, MAML1, CTDSPL, PAG1, LRRFIP1, ENO2, LRRK2, MAP3K7CL, SLC2A5, PIGL, HAUS7, STIMATE-MUSTN1, STX8, OSBPL5, TGFBR3, IFNAR1, DLX2, ZNF385D, HCN3, TMEM253, UVRAG, OSR2, SH3RF2, PIK3R1, CCN5, FCRL6, PGGHG, CCDC148, TIPARP, UVSSA, MAPK8, MPP3, DHRS7B, STRA6, ST6GAL1, UMAD1, PAQR5, CCDC13, PVR, TNRC6B, TPCN1, VTN, ZNF106, ERBB3, DGKD, NFE2, METAP1, GLIPR2, APOL3, ZMAT4, FSD1, MGST1, PAN3, LRRIQ1, EGLN2, UGCG, DTNA, SCNN1A, KANK2, BCL11A, TAF9B, S1PR2, SLC7A2, GMPR, ASIC1, CYP27A1, MALRD1, CD59, HPX, RHOB, BAK1, PHKA2, APLP1, OSTF1, COPS8, IFNE, PML, AIM2, ABCA9, KLF7, CCNJL, RBM6, MDH1, UBE2O, CSAD, DUSP8, TUBGCP6, MRPL34, DUSP16, IL6R, ZDHHC2, CDK15, NDST1, ADGRL2, INO80E, STK35, MLLT1, TEX9, IL1B, MMP16, PEX11B, KCTD15, PTPRJ, KLC2, MAP3K9, FAT4, MAFG, PLEKHA8, ARHGAP18, RBM43, DCUN1D3, FLVCR2, PGK1, CALCOCO2, RNASEL, SIX4, TNNT1, MARCHF4, HAUS4, AGBL3, ADAMTS12, CEACAM19, BNIP3L, KIT, GLI2, TM4SF18, RFX2, APOB, GPC2, NXF1, FOSL2, AKNAD1, DES, PTBP2, FGF7, EVI2A, PFKL, NRIP1, PPME1, ASXL1, FGF10, ABCC5, BDKRB1, C21orf91, PROS1, A4GALT, TRAF5, OSGIN2, ARSG, ELF4, ACP5, WBP1L, RILPL2, ESR1, FRS2, ZNF358, GPR137B, IL6ST, CDC50B, AGRN, PLEKHN1, ABCC6, ABHD2, CLK3, PAN2, ID2, HYI, RAMP1, FHIP1B, SLC43A1, HECW2, MMD, NAPEPLD, MGST3, MID1, TCN2, HYOU1, DPP4, IL21R, TIPE3, GCHFR, TRIB2, IQCN, RNF41, SPNS2, GLMP, TASP1, BCAP29, LDB2, TESK1, STS, ARRDC4, TP63, DHX32, MAP3K5, CNTLN, STON1, NUDT3, HECA, FAM199X, ZNF3, CHST2, GSTM4, CTSO, KRTCAP2, KRT33B, ORC3, KIFC2, HIVEP2, ENPP5, KDM6B, ZNF594, CAMSAP1, MEX3A, GGT7, CROT, PTPRK, GTF3C6, PPARG, SMYD4, BLTP2, TPD52L2, JMJD7-PLA2G4B, GCKR, RARG, RALGDS, RNF34, TENM4, C7, BNC1, SMARCA2, SARM1, ABHD10, CD14, CCDC69, NAV2, ZNF778, KIF21A, MELTF, STK11IP, MILR1, TBC1D23, KDM7A, BFSP1, APOL2, PSTPIP1, RNF144A, CA13, MCHR1, ZEB1, MALT1, NDST2, KYNU, TMEM51, TAF1D, RCHY1, SRSF6, LTF, BCL2L1, ZNF655, SPATA6, AGMO, E2F3, COL11A2, SOCS6, IL18, PPP1R1C, RCL1, PSMC5, SLC4A7, SNX25, GLRB, SLK, KIAA0753, COL6A3, PNN, CXCL1, SCHIP1, SCYL3, FBXL6, NLRP1, NABP1, CDK18, MTHFD1, ARK2N, KCTD20, CEPT1, CDH2, TPM1, RPL22L1, RTL6, BCAT1, DMWD, FSIP1, PRSS53, CHCHD7, ARTN, RFLNB, ALAD, LRRC75B, TRIM47, LIMA1, CXCL6, ZNF512B, COPS7A, GTPBP2, VLDLR, ZFP36L2, KLHL17, ACLY, WNT10B, ATP8B1, PKD1L1, ILDR2, GDE1, RIMKLB, ANGPT2, ANKRD52, TMEM171, CRB1, BTBD19, NDFIP2, CDC42EP5, HEXB, SPIN1, CDH13, ITPRIPL1, TFPI, PSMB8, ROR2, NRCAM, KCNK15, CYP27C1, FAIM, SAMD11, LCAT, PRKAG1, EFCAB7, LRRC8E, NFKBID, SERPINE2, NTAN1, WIPF2, ISM1, DNAJB2, DDX60L, TM4SF1, ANO7, ERCC5, PLIN4, KRT80, ANKRD13A, RNF144B, TBC1D8, CAP2, CEP290, CEP170, MAST4, TBC1D4, SLC4A3, NSMF, SPTLC3, CLASRP, SCAF11, NARF, LRFN1, ANKRA2, SMIM29, TXNRD1, NXPH4, KRTAP1-5, AJUBA, NCS1, LRP12, ITGB5, CTSB, PRL, GIGYF1, ATF5, USP18, HHIP, MMP19, CTBP2, GTPBP6, MARCKSL1, NUDT6, PDE1C, WWP2, EEF1AKMT1, ALS2CL, PSMG2, WASF3, ASB5, DOCK9, USP54, C5, AIG1, DOK3, DLGAP4, CCN1, GPT2, TRPC4, MSL1, CALCOCO1, CARHSP1, FAM162A, ATG16L2, FAM171A1, AXL, PHF8, OMD, NHS, TACC1, KLRG1, ARRDC2, BTN3A1, RPIA, COX7A2L, MTMR3, TSPAN14, GM2A, RELL2, PLAT, ARHGAP22, SETD5, RSL24D1, PTK2B, C1GALT1C1, NCKAP5L, MAGI2, RMDN2, RORB, SYVN1, FIBIN, NDUFAF8, GOLGA8A, IFI44, MRGPRF, ATP1A1, GPR75, ALDOC, HIPK2, KDM2A, LSM3, ARL6IP5, LAP3, VSTM4, GALNT6, HERPUD1, FAM3C, SGK1, NME3, PARP14, NFATC4, BCL3, TJP2, RAB29, DNAJC10, LIF, POGZ, MMP28, NUMA1, DENND11, NKTR, KRTAP2-3, ST3GAL5, TMT1A, TBX15, FCRLB, TMEM9B, PTPRS, HCK, METTL17, INTS3, SPCS3, AARSD1, GSTK1, SPART, P2RX1, SLC1A4, PRAG1, EGLN1, DRP2, GSE1, EPS8L2, MPRIP, RECQL, ZNF292, PTPN22, GFPT2, CSTB, LYN, EXTL2, OGN, HDAC10, SAMD9L, TMEM190, RCOR1, JAGN1, ZFP36, RSPO3, APOE, WASF1, XTBD1, RERG, TGFBR2, ACSL5, TMEM37, F2R, ZMYM2, POM121C, NDUFS6, FLG, RBPMS, CLYBL, MARS1, LAMTOR2, LHFPL6, PCSK1, CDKL1, WDR90, VEGFB, KCNJ6, ZNF614, PCNA, NDRG1, COA4, ANXA8, MGLL, ZNHIT6, PDGFRA, BRD4, TIMP3, BDNF, GREM2, BLK, RMDN1, IFIH1, TTLL6, SMARCD2, LAIR1, NISCH, TMEM100, GARRE1, SVIL, LRRC71, TGIF2, PROSER3, DSEL, WSB1, ZNF596, CIDEC, MITF, OTOGL, MAPK6, VCAM1, SLC25A23, DPYSL3, PMVK, KCTD16, PPTC7, KCNC3, FUS, CISD1, DNAJB4, ADGRG2, SAMD5, SHANK1, CDK8, FMOD, PKP3, TLCD1, RCAN1, PFKFB4, UBE2D4, FLNC, PLAC9, BIRC6, ASIC3, GLCE, SYNE2, TMEM150A, FEZ2, HOXA11, GCNT1, PAWR, GIPR, ABCA6, CCNL2, PTGER4, ATAT1, CCDC78, CBLB, WRN, CCL13, MPLKIP, TLR1, SLC44A1, CYP2E1, NKIRAS2, TSPOAP1, TOB1, MAST2, ACSS1, KDM3A, SPON1, CDH6, MARCKS, CYRIB, VEGFC, ESYT1, SPRY1, FAM167A, CMSS1, ADRA1D, PAQR6, BCAR3, APOD, PDS5B, ROS1, CDKN1B, GAS1, POP4, RARS1, FANK1, UBP1, NLGN2, IL6, EME2, CLK2, NAGLU, SMARCD1, ACSL1, MEST, LEO1, PHYHD1, CHKB, ANKRD29, MTMR4, YJEFN3, HIGD2A, TLR3, EVA1B, GLI4, NUAK1, ISCU, MAN1A1, MARCHF10, PARP9, ITGB3, CLDN6, MAT2A, DCN, SPR, PSMB9, NUDT9, KMT5B, VEGFA, FNBP4, AHR, DPH7, GFOD1, JMJD6, TECPR1, HNRNPD, PKP1, IKZF2, BCL9L, RFTN2, SFSWAP, RIPK4, DYNLT2, PFKFB3, COL8A1, LY6G5B, ENPP4, PSAP, PRRG4, C9, SOCS7, HNMT, KIRREL3, SERTAD2, GLUD1, HDAC1, CYP19A1, TNFSF18, ARID3A, STARD13, MN1, CNR1, DNER, TCFL5, SIL1, EFCAB11, SAMHD1, GEM, ALDOA, CHURC1, ACTN1, HK2, FKBP5, TMEM120B, REEP5, BTN3A3, ARHGEF7, BMPR1B, PNPLA7, EIF4A1, SIM2, BOK, B3GALT5, GOLGA8B, PIGB, NDRG4, CLSTN1, COL4A1, CYP2D7, REPS2, GYS1, VPS13C, BRPF3, ITPK1, COL25A1, ADAM12, P4HA2, CCNJ, SIRT7, ABL1, CD302, CFAP54, CIART, ZC3HAV1, PLEK2, LRIG3, SLC71A2, CBS, NPY2R, MBOAT7, SPATA18, GPD2, TSPAN5, GSTO1, NNMT, AMIGO2, PARP3, FAM180A, AFG1L, MOV10, EXT1, MYH9, ERVK3-1, ADD3, ZNF644, ZNF219, UBE2G1, MIDN, QSOX1, ARHGAP29, RLF, TOR1AIP1, CCDC57, INSYN2B, STN1, TAF8, ACP3, SIX2, FOXJ2, EZR, EPB41, KCTD11, HIC2, ARAP3, FBLIM1, ARHGEF6, ADH1B, AKAP17A, SP110, GET4, TNFAIP1, HLA-E, RSKR, AGER, LACC1, COXFA4L2, DCLK2, KLF15, DNM1, ATM, SLC38A4, SUGP2, DOP1B, PRKCI, SLC38A6, FGF11, RABGGTB, TNS3, MAPK8IP3, NKAIN2, CEBPG, DLG1, GPX1, KCTD2, EFNB3, MGME1, MAP4K4, IQCE, GPR153, ATXN1L, BLOC1S5, GALK1, DMTF1, DNAJC13, MAN2A1, GOLPH3L, PF4V1, STAC, ZBED11, EMP1, KIF3C, ALPK2, ZNF217, POMGNT2, SLC16A1, DOK5, CMTM4, NBEAL2, BUD31, BRSK1, TLE2, INHBE, RILP, DDX60, ZNF117, ENC1, GABRE, DDX47, NUP58, NDUFAF1, ITPKB, SLC25A37, B3GNT5, PTPRH, BIRC3, AK4, LNX1, TCEAL1, NXNL2, SRPX, ANKRD28, PACS1, MYRF, EGF, PPL, ZNF608, GLUL, MYO6, TXLNB, PF4, TAB3, RAPGEF3, PHF19, GPI, ARHGAP24, SEMA3B, MAMDC4, BRICD5, CBR4, RBM39, WWTR1, CABP1, PHYH, NFXL1, HMGA1, SPRY4, DUSP5, SLAMF8, ALKBH5, UQCRC1, CMTM3, EIF1, VPS41, MAPK12, NCF2, COQ2, PPP1R15B, H2BC12, WLS, ENO3, ZNF524, TIMP1, PYGB, COPS4, PARP6, CALML6, SEC14L5, SLC31A2, TPI1, ZNRF1, TSR3, HRH1, IBTK, COLGALT2, MNS1, WNK1, HR, PSMB10, GPRC5A, KRTAP1-1, LPXN, TMX1, IGFBP2, SAMD4A, PRELID2, MX1, EPB41L4B, MYO1F, HEMK1, SEZ6L2, SH3D19, KRT81, TMEM234, NCKAP5, C14orf93, FGF2, SMARCC1, GCLM, TTC7A, TMEM119, TMEM150C, IGIP, TPR, PRRT4, IQCK, SLC3A2, CASP1, CNKSR3, CERS6, NBL1, SLC37A2, SLC25A29, RNF130, CRP, ZNF436, ASPHD1, CROCC2, EPGN, LANCL2, BCAM, ATP1B3, OVGP1, CHAC1, GPM6B, ZNF185, SNX30, CCSAP, CCN4, CACNB3, ALPK3, ITSN1, CADM1, SACK1G, SYNM, BBOX1, CACNB2, GLA, RNF185, SOD2, GBA2, CXCL2, SLC35G2, VDAC2, PSMD5, ATP7B, DFFB, NIPAL2, KCNJ15, DNALI1, AKAP13, LPAR6, GAS6, MME, CSF1, FLOT1, NRIP3, ACVRL1, TTL, FBN2, PLA2G4B, TMEM129, ERLIN1, SH3RF3, FAM20C, FMO2, NUDCD2, INHA, PAXBP1, MYO1D, PTPRF, SHB, SEC14L2, CRYBG1, CD47, STX16, CCNL1, E2F7, PNMA2, VMA22, KCTD1, TENM3, CARD9, OVCH1, CD226, GGT5, CD36, BAG1, CD82, STAC2, HSD11B2, MEGF10, CCDC170, ACAP3, RAB11FIP3, PADI2, SPATA45, RGL2, KCTD5, ZNF281, CASQ1, CCDC106, PHF20, OPCML, GDPD3, LARP7, TCTN3, SUPT20H, GTF2IRD1, INPP5J, WNT5B, ABLIM3, DOCK8, SEL1L3, GK5, MTHFD2, EDRF1, ADCY3, MT-ND3, RNF115, UNC119, PDE4DIP, RPS6KA1, MTSS1, PLXNB3, LDB1, FBXO36, ATOH8, TRIM38, PPP1R18, PRKAR2B, HABP4, ZGPAT, ACTRT3, GRIA3, LAG3, ALKBH6, OGT, TAF1C, CNIH3, CYTH1, NT5E, PCBP4, IL1R2, PPFIBP1, MGST2, PPP2R5B, ACOT13, MAX, WDR17, RXFP1, MTHFD1L, SULT4A1, LEPROT, ARSK, ICMT, MBD6, ZNF827, ROCK1, PTGS2, MAN1C1, TDG, INPP5A, KLF2, IFI6, ARMC8, PER3, MUSK, PCGF3, ARHGAP19, RAB3IL1, SERPINF1, AGMAT, RPL36AL, NOCT, RIPOR3, LAMA2, LTB4R, COL4A2, LDLRAD3, LYST, COPS7B, TNK2, STARD10, MAGI1, TNFAIP6, SSH1, SPAG4, PTPRN, RBM5, MAMLD1, SLC7A1, CENPB, DIS3L2, GBGT1, XPO6, CUTC, MED11, NBPF20, TLR2, EPHB2, SYNPO2L, PMP22, OTUD3, TNFRSF25, MRPS34, TGFBR1, DHRS3, STEAP1, HDHD5, CMIP, SNRNP35, BCL9, OTX1, STK17B, FOXP4, MYSM1, SUSD2, RCSD1, GALNT15, NEURL4, PARD3B, CCND3, SPECC1L, FBXO41, PLTP, IRF2, AKR1A1, BBS4, KCNIP2, STK25, KCNB1, RAB27B, RAMP2, FRMPD3, MPZ, SLC20A1, RNF170
Column: DataSheet3.xlsx-Supplement_3A-Unnamed_34
Caption: Click here for additional data file

Genes (1066): CALCOCO2, GLI1, AGAP4, NDUFS3, SLC39A1, RELL2, TBC1D23, KMT5A, PTPRF, ZNF692, DPH1, CLCN4, ALS2CL, SSH1, PAWR, C2CD2L, KCTD2, PAQR6, STAC2, OVGP1, VTN, CAB39L, SRSF11, REPS2, ADAMTS6, ATAT1, SVIL, PHYHD1, SLC43A1, RFX2, SPON1, CTSK, KHNYN, COA4, DLGAP4, CRYBG1, CYBRD1, ZNHIT6, CLYBL, GAS6, TNIP3, NTAN1, KCNIP2, PMVK, MAOA, GABRE, ARK2N, BRICD5, TCEAL9, GARIN1A, PTBP2, CSTB, CMTM3, RPL36A, GPR153, TIA1, ABCC5, ERCC5, PARP9, PGGHG, WARS2, TAF1C, CPEB1, NAV2, CDADC1, AFMID, PRL, GPR75, TRAF5, CNOT6, TIMP4, SH3D19, C9, JADE2, SIRT7, ZNF608, AMT, C12orf57, MBOAT2, IL6ST, TYMP, KANK2, CIDEC, TLR1, BBC3, SELPLG, FAM76B, MOB1B, KRT19, TRPC4, FMOD, MCTS1, HNRNPC, MME, MAX, OGT, SLC25A23, FBLN1, HGF, B3GALT5, ACP3, ARGLU1, GPX3, ESYT1, ZC3H10, SQOR, CIART, TXNIP, CCDC57, CCL13, PTGER4, PIANP, INTS3, ZNF778, MZF1, KLHL17, GSTO1, TM7SF3, STK11IP, ZBTB16, C5, ISCU, HEXB, TMEM150A, A4GALT, PER3, SLK, SAMD11, PAXBP1, CAMK2N1, MPRIP, NFXL1, MCTP1, HYI, IER3, OSGIN2, SPTLC3, CASP1, GPX1, CYP27A1, SLC41A1, NPIPA1, INPPL1, PSMB8, HSPA13, MARCHF6, MUSK, JMJD6, TLE3, BRD2, WNT10B, FAR1, MAGED4B, MTMR4, ILDR2, BBS4, MNMIP1, CA13, RNF130, RBM24, DDX47, SYNPO2L, SLC25A37, PVR, SEZ6L2, ANKZF1, LCAT, FLG, NBPF20, TLCD1, C6, IL34, PLA2G4B, ADAM12, SFR1, CBLB, CDO1, NRIP3, ID2, NFKBID, CCNL1, PNN, C7, PSMD5, LARP7, GFOD1, OTUD3, ACOT13, FHIP1B, U2AF1L4, ICMT, GNB3, ORC3, RAB13, ERCC1, DIAPH2, SLC1A5, COA3, ASIC3, LGALS3, DOK3, EPOP, RAPGEFL1, FCRLB, SLAMF8, TCEAL4, TREX2, ARG2, BCAM, GIGYF1, EPHB1, METTL17, ITPRIPL2, KBTBD4, PODXL, ROR2, IFIH1, SRPX2, COPS8, TGFBR2, PRPF39, SLA, PKP3, GPRC5A, RBM43, TBL1XR1, ASIC1, PAQR5, APOD, GLI2, CAPRIN2, CALML6, PTPRA, MPLKIP, MAN2C1, AGER, RCOR1, RNF144A, NDUFAF8, WNT3, MARCKS, FAM162A, ZDHHC1, MATR3, BDNF, CNST, MICAL3, STON1, PDK1, STX1B, PAN2, MAPK6, SLC2A3, LASP1NB, TUG1, BIRC3, AXL, CLSTN1, ANXA8, TMEM253, LMBR1L, DNMT3B, NFIA, ESD, NDST2, KLF7, ZNF217, CTSB, LAG3, SPCS3, CYTH1, STX8, IDS, LACTB2, SNX15, NUDT5, XTBD1, NREP, NABP1, ZGPAT, DMTF1, APP, CTNNAL1, PECAM1, CMSS1, OPCML, NCKAP5, RBM6, FGF2, GLUD1, SNX25, RPIA, ITGB5, ARSK, USE1, LRRC71, ASPHD1, ADH1C, MYSM1, PPARG, SLC39A8, REEP5, PIP5K1A, MAPK8IP3, MALT1, VEGFB, CTSS, GLA, MCHR1, CEACAM19, APLP1, BOK, MRPL57, FBXL6, RAPGEF3, PTPN22, WWOX, AOX1, DDX17, MANSC1, IGFBP2, SARM1, GLCE, DOCK4, TNFRSF25, PITX2, SHB, CREBZF, E2F7, MATCAP1, FAIM, LPAR1, SMYD4, CDK15, S1PR2, SRPX, IL18BP, ZBED11, SLC4A3, SMAD9, AGAP6, LY75, SRD5A3, MAN1C1, MT2A, MPPE1, ITGB2, MRPL34, CSRNP1, RSKR, RIMKLB, AHNAK2, CCNT2, BACH1, MAPK8, TPR, GANAB, TMTC1, AMMECR1L, IFNE, CENPB, FAM229A, PROSER3, PLSCR4, DLC1, KDM3A, CPM, OLFML2A, ARFIP1, RAC2, TMT1A, NOCT, MAN2A1, ADRA1D, WLS, L3MBTL1, TXNRD1, SCARA5, SMURF2, RGL2, CHST2, MRPL22, EXT1, TRIM46, SLC46A3, PIGA, MCC, SAP18, FAM219A, PSMB9, MGST3, ZMIZ1, COPS7A, IL17RC, GPM6B, LEO1, TFPI, FSD1, RXFP1, HIGD2A, SHC2, CPSF7, KIAA0753, WDR90, PLEKHA4, CASQ1, ARHGAP24, LDB1, PRPS1, CFAP44, INHBB, PSME1, EXTL2, VMA22, CYTH2, RFLNB, MAPK12, ACIN1, CLMN, ZNF655, ST6GAL1, KRT33B, ADAM19, CUEDC2, SERTAD2, IL1B, TNFSF12, SAMHD1, VCAM1, SFSWAP, PFKFB3, DIS3L2, PLEK2, IRF2, EIF4A1, AARSD1, OTX1, TACSTD2, CADM1, LPCAT2, FLNC, ZNF415, COL15A1, MGST1, JMJD7-PLA2G4B, FAT4, HIVEP2, PSMC5, SLC16A12, GPD1L, DMAC1, HLA-E, CHKB, YPEL2, RTN4RL1, MAFG, UBE2G1, CHCHD7, PRKAG1, PPP2R3A, ZSWIM6, MNS1, SLC66A3, PER1, RAMP1, AKAP13, CDH2, STN1, CTSO, CD63, MEX3B, ARHGAP6, ADGRG6, LSM3, FNBP4, MMP16, LYPD1, SEC14L5, PLSCR1, SEMA3B, RPA2, CRIM1, ZMAT3, INPP5J, PLAC9, LMNTD2, RAD51B, ZC3HAV1, AKT3, LSP1, ACKR1, SLC25A34, STAMBPL1, ELF4, PTGER2, FOXJ2, ST3GAL1, MGST2, SGK1, SPATA18, KRTAP1-5, GNRH1, HPX, IL16, ISM1, NRCAM, PLPP4, IL10RB, TIPE3, KRT81, PIP5KL1, YJEFN3, COLGALT2, ZNF438, FRMD6, JARID2, POM121C, SLC4A7, GCLM, ACP5, BTN3A1, LTB4R2, ATOH8, AHR, FAM171A1, INHA, PRAG1, NXF1, ATXN7, TIPARP, NDUFS6, LAP3, EEF1AKMT1, WIPF2, OMD, RNF170, PLPBP, ZNF3, PEX11B, ANKRD52, EDRF1, GPHRA, IQCK, NRIP1, PDE1C, WNK4, SP100, AKR1A1, LRP12, PFKFB4, FBXO36, TMEM266, CCDC9B, KIRREL3, CMBL, DTNA, PLOD3, ATP2A1, USP18, SCHIP1, NT5E, CSAD, MYO16, PCGF3, HCN3, MTSS1, NNMT, LCOR, MARCHF4, EGLN2, MBD6, TMEM184A, ZNF524, EMP1, PAN3, RCAN1, SDCBP, LAMA2, SYNE2, PIGL, NXNL2, XPNPEP2, NR2F1, CROT, MICALL1, METTL5, EGLN1, AGMO, MARCKSL1, CAMSAP1, NDST1, TMEM120B, MPP3, C1orf216, GIPC2, COPS7B, WNT7B, COL8A1, NMB, CDC42EP5, TMEM147, TCN2, UBP1, SNX30, SCAF11, TMEM190, NPR3, LYPD3, ATG16L2, ETV7, PTPRN, QSOX2, GEM, WFS1, PKP4, GIPC3, SH3RF3, SV2A, GDE1, ZNF594, IL1R2, UFSP2, INSC, WBP1, ADD3, SPRY1, SS18L1, VEGFA, PARD3B, ASPN, LIME1, FLNB, SUN1, PLTP, SYVN1, EFNB3, CNTNAP1, GPR137B, APBB2, SDHAF2, NME3, CRB1, EGFL8, SH2D4A, BTBD19, GBA2, ARRDC4, STXBP4, DENND11, ZNF106, ECHDC2, BCAT1, IFIT2, BST1, FOXO1, SPOCD1, ZFP36, KCNK15, STK35, TMEM140, PTPRJ, GSDMB, BCAP29, APOL2, PRSS53, ZNF219, BCAR3, GPC2, FCGRT, FKBP5, ADGRG1, GCHFR, TIMP1, STK36, XPO6, GPSM2, KEAP1, SIX1, DHRSX, E2F3, ALKBH6, GSDMC, ERBB3, NBEAL2, NFASC, MPV17, ENO2, AKNAD1, TMEM47, TPCN1, RPS6KA2, LENG8, NUDT9, HEMK1, RASD1, NEK7, ETV1, KRTAP1-1, BLOC1S5, HMGN5, TMEM129, CD82, ANGPT1, ABLIM3, GNPTG, PLEKHN1, KIFC2, FHOD3, ACTRT3, PHYH, CRTAP, HYOU1, SNX2, LIMA1, ITPKB, RPL36AL, ALG8, TMEM100, FAM199X, ARL6IP5, ZNF862, TMEM198, CBX6, INO80E, ACLY, IL21R, CDC42EP4, PPP1R1C, LEPROT, SEC31B, ZNF281, OTOGL, HAUS7, KLRG1, ZBTB18, KRT80, CFH, FRS2, ANXA8L1, FOXD1, CBR4, LPCAT3, ZBED4, ZNF827, NCBP3, EPHA2, BAG1, FLVCR2, PNISR, PTGS2, ATXN2, LTB4R, ZCCHC24, STARD10, C6orf132, GSTK1, SLC7A1, ULK1, VPS13A, CCDC102B, SOCS6, BAALC, MED11, ARMCX1, FOXP1, SPEG, RGCC, CCNJ, LDLRAD3, METAP1, GIPR, KRTCAP2, ARSG, GLRX, S100A6, SMIM10, NOL4L, PSMB10, ACAP3, GOLGA8A, IFI44, NDUFAF1, TSPAN5, MYRF, FRMPD3, P4HA1, HEG1, DDX39B, UBE2D4, IL17D, ABITRAM, GYPC, HNRNPH1, PRICKLE2, EME2, CCDC85C, BEX3, STX16, FSD1L, NMNAT1, SLC44A1, GPR135, PIK3R1, LYST, LY6G5B, CYP19A1, TRIM38, UBAP1L, TRMT9B, AK4, SOCS7, ERVK3-1, MAT2A, C14orf93, ANKRD13A, ARID3B, HSD11B1, RBM33, LACC1, COL11A2, AIM2, DYRK2, PCED1B, PDE7B, EPB41, ABCA6, NLRP1, WSB1, FAM3C, SYBU, TAB3, MAMLD1, KIF13B, ADCY3, POP4, ALAD, IFI35, STAT5A, CITED4, TBC1D16, SUPT20H, CLASRP, TNNT1, HYPK, P4HA2, TMEM131L, WWTR1, ARRDC2, LRBA, EZR, GET4, GPNMB, FXYD5, UVRAG, PCBP4, RMDN1, IFT27, ARTN, CDC42SE1, CLK2, B3GNT5, PIBF1, NEGR1, SLC17A5, HNRNPD, NSMCE4A, SPR, GREM2, ATP8B1, PKM, HIC2, TFRC, RUSC2, HIPK2, CCDC148, TLR3, UVSSA, TMEM229B, NCF2, TSPOAP1, MAST2, CDK8, TCTN3, TBC1D8, ZFP36L2, RABGGTB, SOX9, LAMTOR2, NOMO1, RCOR3, TRAPPC2L, S100PBP, RAB29, DUSP4, THSD1, IGIP, CBX1, PRKCI, CPA4, C3orf52, CUTC, ASAH1, GLI4, CAP2, CCNL2, GDPD3, CADM3, GABBR1, PAM16, STK17B, DHRS7B, CDH13, RBM5, SUGP2, PPP2R5B, ABCA8, DUSP23, DCLK1, CCL2, NUP58, APOB, ST8SIA1, CTNNB1, RASD2, DXO, KMT2B, SNRNP70, JAGN1, CACNB3, SEL1L3, MITF, MYO1B, TRNP1, RGS2, CCSAP, MEAK7, KRTAP2-3, IFFO2, PHC2, TNFRSF1B, HNMT, RNF207, GLUL, UGCG, NKTR, PSMG2, APOL3, ALCAM, ETFBKMT, DCN, MFSD11, AMIGO2, NT5DC3, BACE2, ARMC8, ADH1B, RIN3, EMC1, SMARCD2, CSRNP2, SERPINF1, DMWD, DCLK2, SACK1G, OSBPL7, FNDC3A, ACAD11, RNF34, SERPING1, PMP22, ZFAND5, ADRA1B, ANKH, ENO3, MAMDC4, ALDH16A1, IQCN, PLAAT4, PPA1, NDRG4, PRKAR2B, POLR3GL, TLR2, RTP4, MOV10, CAPS, SYNJ2, NYNRIN, IFNAR1, TMEM9B, DGKE, PHKA2, KIF3C, EPHB6, TEPSIN, FIBCD1, C21orf91, MMP19, TMEM234, PDS5B, NR1H3, SPIN1, WBP1L, CORIN, LUC7L, TRIM47, TNFRSF21, ACVRL1, PABPC1L, BAMBI, SLC25A29, GOLGA8B, TBX15, PTGS1, ASXL1, RALGPS2, MDH1, MAST4, NEURL4, CYRIB, PPFIA4, RBM39, GK5, ITPKC, ZNF276, TMEM107, IBTK, TBC1D4, CISD3, RIPK4, GLDN, FIBIN, PPL, PLXNB3, MRPS21, ZNF512B, HACL1, CGB7, HDAC10, PTK2B, UBE2L6, SLC2A1, DFFB, SIL1, TUBGCP6, FAM193B, BTN3A3, ALPK2, FUS, PTRH2, MICAL2, NRBP2, TTLL3, NGF, STAC, SPART, IFI44L, CST3, GIMAP2, KLF15, AJUBA, ZNF251, HNRNPDL, MBOAT7, POMGNT2, MYCBP2
Column: DataSheet3.xlsx-Supplement_3B-Unnamed_1; DataSheet3.xlsx-Supplement_3B-Unnamed_6
Caption: Click here for additional data file

Paper: PMC9714459 (part 3 of 4)
